Paper: PMC12026381
Gene lists read by software from the paper's tables and supplementary files (Rummagene). Names were converted to human gene symbols, whatever the organism studied; row order is not kept.

Column: painreports-10-e1267.nxml-Table_2-Nearest_gene
Genes (5): DCAF5 CA10 FOXP2 SLC39A8 TCF4

Column: painreports-10-e1267-s002.xlsx-Supplementary_Table_1-nearestGene
Genes (7): BANK1 DCAF5 SLC39A8 FOXP2 EXD2 TCF4 CA10

Column: painreports-10-e1267-s002.xlsx-Supplementary_Table_3-gene; painreports-10-e1267-s002.xlsx-Supplementary_Table_3-symbol
Genes (12): DCAF5 GALNT16 SLC39A8 BANK1 MDFIC SLC39A9 FOXP2 MBD2 ACTN1 UBE2D3 TCF4 EXD2
